Source: Rummagene, which extracts columns of genes from supplementary tables. Genes are given as human symbols even where the study used another organism, and not in the table's order.

Genes (1382): TUFM, MGAM, C1orf115, SLC37A4, HIBCH, DNAJC1, CD320, STRAP, BCAP31, ETHE1, LGR4, GCGR, BRI3BP, UGP2, CASP3, EBPL, METAP1D, AGMO, RGS16, CTSV, THEM4, F12, ZBTB9, GOT2, FGGY, CPNE6, TMEM258, XBP1, DHRS9, C8B, GGACT, THNSL1, RBP5, CPPED1, CYB561A3, HACL1, VDAC3, SLC25A30, AK2, NDUFB5, ATP2B2, CLDN15, CNTN4, TOMM70, FOLH1, ADGRL3, ADSS1, PXMP2, LMBRD2, SLCO1A2, BHMT, ECHDC2, DHCR24, NDUFB2, ZNF555, SELENOK, ABCB11, TUBA4A, DPM3, HADHA, ERO1B, SCARB1, SFXN2, GLYCTK, PAPSS2, SH3KBP1, COPS7A, SPCS2, TTPAL, MBOAT2, GSTZ1, MBL2, COA3, NIT2, IQGAP2, GLDC, SERPINA5, ROMO1, TMEM97, PLA2G12B, NDUFA2, MCCC2, GART, LEAP2, VAMP7, PPARA, GSS, ATP5PF, COXFA4, LGR5, SIGMAR1, NGF, ITM2A, NUAK2, PHB1, C9, SEC62, PSMD6, TACO1, NR0B1, FGFRL1, PPA2, APOH, RSPO3, BBS10, RBP1, NDUFS6, DBP, PET100, ATF5, SEC16B, SDSL, SCML1, MGST2, ACADS, AQP9, HHIPL1, AREL1, LIPG, SEC11A, TMEM38B, HNF1A, KHK, NCOA4, ZC3H15, IL13RA2, RNASEK, PIPOX, BBOX1, SAT2, H2BC5, SLC30A10, ALG14, FGL1, COX5B, COLEC11, SLC41A2, NGEF, STOML2, THRSP, GNPNAT1, FMO3, RETSAT, POMP, FKBP2, RAB1B, SPCS3, ATP5MF, SLC16A9, SPTBN2, BKGD, RBP4, ALDH1L2, KIFC3, HSD17B10, OGDHL, SLC26A7, SSR1, METTL24, COMT, DNAJC19, STARD4, SMIM12, SERPING1, PCK1, COBLL1, KCNN2, IRF6, C1GALT1C1, TIMM8B, RARRES2, SLC17A2, PGRMC1, ECH1, ITIH2, NMT2, GYS2, PIGK, CFI, MDH2, CRP, PAQR3, SLC26A1, CLPX, G6PC1, CCS, SCCPDH, NUDT7, OSBPL1A, MRPL40, RELN, PKP2, CYP1A2, FECH, HSDL2, PLPPR1, MOXD1, HACL2, IL31RA, PSMB1, EHD3, RNASE4, TUBB4A, ATP23, UMOD, CLTRN, TOMM7, CYP2W1, ONECUT1, TMEM126A, CTSC, OIT3, AZGP1, LMAN1, FDFT1, ASIC5, DNAJB9, SLC23A3, PGRMC2, ESPN, CYP2E1, DBT, GLOD4, SLC67A1, ARL4D, APOA5, ASS1, ATL1, SS18L2, TSPAN3, VWCE, HADH, TXN, SLC38A3, PTGR1, UNC5D, IDH3G, GDF2, ADAMTS3, SLC1A2, GALM, FGB, PHF5A, TPD52L1, ATP5F1D, AGXT2, AGL, GRIK4, EFNA4, ZNF770, RAI2, NDUFB3, CLCA1, PYCR1, AK3, HYKK, CAPN5, HPGDS, TNFAIP3, TMEM92, ACOX1, SLC13A5, DHRS7, CXXC5, HSD17B14, PSMA7, MYO15B, EHHADH, TRAP1, SLC16A1, ACOT13, FXYD2, MOGAT1, TXNDC9, SPRY3, NUDT22, NAPA, DNAJC22, GAS2, F2, ETNK2, FRZB, TCEA3, AFMID, GRB14, NOPCHAP1, ACADM, AFM, SBDS, HSD17B7, PSMB6, HMGCS1, SLC25A16, SEC63, PHB2, MRPL17, DSC2, BCO1, COX15, ADHFE1, MAJIN, TKFC, CYP20A1, LMO3, HAO1, TMED5, ACADL, AUP1, ADK, DLK1, HACD3, ELOVL2, ZHX1, CCDC152, ELOVL7, ERRFI1, L3HYPDH, NIPSNAP3B, PHGDH, DNAJC25, MROH9, AK4, UGT2A3, TTC36, PLEK2, SLC16A7, RIDA, PSMB7, NADK2, FARSB, MRPL27, ANO1, ORMDL3, MRPS35, EIF5A, PRPF4, S100G, SDS, MAGT1, SLCO2B1, NSMCE4A, AGT, SLC39A5, TST, NECAB2, INTS5, P2RY2, CYP4F22, IGFBP1, TM2D3, ETFDH, NLN, SH3BGRL, SHFL, HNF4A, IL1RAP, ATP5IF1, LRAT, SLC2A9, COA1, PEX13, ATP11C, ECI1, FAM162A, DPY19L1, BCO2, CYP19A1, RNF14, ENTPD5, SDF2L1, SNAP91, DSC1, UCK1, SF3B6, APMAP, DKK1, SLC10A1, SLC33A1, TP53INP1, C1RL, SLC38A4, SOD1, EXTL1, CYCS, POLDIP2, ACHE, MGAT2, LIPC, NDUFA10, COX6B1, ABTB2, GLCE, ACOT12, OLFM2, ENPEP, PC, TLR3, GCLM, C5orf15, WDR3, SERPINA10, SHMT1, TM9SF4, BCHE, MRPL48, SPPL2A, NR1I3, ANXA13, LRRC3, PDK2, SCP2, ATP5MC1, SDR42E1, NOP10, ISCU, NDUFV2, SNAPIN, RMND1, GOLT1A, GUSB, LAMTOR2, CD302, NDUFAF1, ENTPD8, NIPA2, ALDH7A1, SUOX, FKTN, SERPINA7, DHRS1, UGT1A6, EPHX2, MAP3K15, TECR, CIDEB, KHDRBS3, CASP4, F13B, COQ5, ZNF114, EDF1, DENND5B, SNRNP25, HAGH, NRIP1, DDI2, VSNL1, EIF4EBP1, NTS, ASGR1, TMEM120B, AAMDC, HABP2, TRUB1, XK, ECI2, MTFR1, EVA1A, PTH1R, COASY, LAMP2, FKBP11, APCS, ANKS4B, PER3, TMT1B, COX4I1, ALG5, ABCG5, SLC16A10, SLC45A2, VNN1, CLYBL, MBNL3, COPZ2, PGCKA1, MOCS2, MCFD2, NUDT2, MTHFD1, ZAN, HOMER2, APOA1, STARD10, PFKFB1, NDUFB9, ABAT, KYNU, HLF, PTGFR, PLA2G2D, ITGA9, OTC, FTCD, OLFML2B, MED14, ASB13, PARK7, CPOX, ESD, MPC1, TDO2, CYB561D2, APEX1, HPN, DNAJA3, COX7A2, LRRC31, SEMA4B, PSMA5, CES2, PEBP1, REEP5, CACNA2D3, MSRA, ARL6IP1, LGALS12, DDC, SLC25A13, DNAJC28, TMEM33, SLITRK1, PROC, SLC25A1, PDE7B, ACSS3, STAB2, MSMO1, EMC3, MON1A, NOTUM, H6PD, RNF5, FAM3C, JPT2, RAP2C, MGST1, IGFBP4, FOXA3, COPS4, GGCX, MAN1A1, TARS3, EDN2, CRLS1, HS3ST3A1, EXTL2, BDKRB1, LEO1, IFIH1, NDUFB10, AMZ2, TMEM126B, PSME2, TUBA8, GLO1, VIPR1, AASS, TM4SF1, DECR2, LSM4, PLAC8, ALB, NDUFA13, COLEC10, CUTA, NR0B2, CLDN14, CYP2J2, GUCD1, METTL26, PSMB3, FADS6, CHAT, GUCA2B, TTPA, RORC, CPB2, HMGCL, RABEP1, TXNDC5, BCKDHB, NR1H4, SMIM8, ABCB1, RCL1, PDHB, ATP5ME, PCK2, NUDT8, PI15, PCOLCE2, ECM1, MGMT, SEC11C, PEX19, UROD, LCAT, SETD9, CYP2R1, MAP3K21, LMF1, SUSD4, MDH1, FMO5, TMED10, HNF4G, GNG5, NDUFA6, RHBG, KANK1, STEAP3, PAQR5, CTHRC1, F7, DCAF11, NPC1L1, SEC61A1, SYCE3, TRAM1, ATL2, GCAT, IGF1, HS3ST3B1, HSPA6, GLYAT, SIAE, PNPO, AKR1A1, ACAD11, GPR137C, SARM1, ACAA1, CIAO2A, GCLC, HDHD3, PLA2G7, GCKR, SNRPN, IGF2, PRELID1, H4C5, TOB1, AMDHD1, QDPR, DAO, MPZ, PLCB1, SCD, SMOC1, AGMAT, PPP2R5A, SHROOM1, EBP, COQ9, DERL2, PCSK6, PCYOX1, TOR1A, SLC35G1, ENPP6, TMEM171, KLF15, PSMD5, SLC16A12, PRDX4, PGM1, CROT, COX6A1, ZNF346, BHMT2, LIN7A, ABCC2, MAG, ARHGAP36, RCAN2, ART4, STAB1, SEC61B, HIBADH, ZFHX4, ST8SIA3, TXN2, CTSL, ABHD14B, PSMB2, TOR1AIP2, GPAM, PSMD12, MMUT, PREP, CXCL12, ABCD3, CTH, TF, PYGO1, LSM3, NOA1, ARG1, FGG, ADI1, SLC23A1, SLC9B1, NDUFA8, MPP2, GINS3, SAR1B, ISG20L2, EMILIN1, CPN1, MAFB, TPMT, RMDN2, GSTK1, GPT2, SFRP4, BLOC1S4, GALE, UFL1, BET1, MTCH2, ALDH9A1, SFRP1, TGDS, ABCG8, RNF128, HAL, IL1R1, MAOB, ACP2, SERPINF1, DNASE2, HDIP1, GINM1, EI24, ABHD10, SMIM14, SLC27A5, FNDC11, APOB, CARNMT1, DPF3, ESRRA, SUCLG2, F9, DHODH, C21orf91, KGD4, MRPS33, CES3, ACMSD, DEPDC7, ALAD, GRHPR, NGFR, HSD17B8, TGIF2-RAB5IF, POP7, SERPINA6, SLC28A2, MRPL28, SPRYD4, TRIAP1, SALL1, EPHX1, HSPD1, TPST1, MIMS2, NDUFS4, UPB1, KRT20, GJB1, EMC2, ARL1, JADE3, IYD, ATP5PB, ADAM23, NUDT12, SPG21, THAP5, OR2AP1, RRAS2, KIF20B, STARD5, KNG1, ECHS1, PEPD, FGA, PDLIM5, CRYL1, CCDC198, CAT, GLB1L3, POLR2F, LCLAT1, SYCP1, PXMP4, NAGS, CHDH, BDH2, POLR2G, LMNB1, TCAIM, AADAC, SLC17A4, INHBE, ETFA, LHX2, SHMT2, C18orf21, IVD, NHERF1, PLAAT3, NSA2, UGT8, BPHL, DCXR, COPS5, FH, HAAO, DPYS, ACAD10, AMBP, SLC17A1, CD14, SLC39A4, HSD17B12, ELMOD1, KYAT3, ONECUT2, APOOL, APOF, BTD, FIS1, RAB2A, PAH, YIPF5, SUCLG1, GDI2, TMEM150A, SLC7A2, UFM1, TMEM223, MRS2, CA12, MIER2, MST1, PLA1A, IFRD2, HEBP1, ACO1, SLC46A3, ASGR2, EPHB6, SDHC, APRT, MLXIPL, BAAT, MFSD2A, LACTB2, ALDH4A1, OCIAD1, HHIPL2, ACSS2, AGFG2, GC, INHBC, TSKU, EIF1B, TSFM, NAGLU, RWDD1, RHOU, CISH, DHTKD1, MRPL16, POLR1B, DNAJC3, CLEC1B, HSD17B11, FABP1, GGH, TENM3, AKR1D1, IGSF11, CLDN1, MRPL24, GHITM, ACSM5, IFI6, PPP1R1A, MDGA2, PTPRQ, VSIG4, HAT1, ABHD17A, DUSP3, CHCHD1, DLD, ETNPPL, UBD, SLC39A11, TINAG, PEX2, PSAT1, SC5D, SVBP, SLIRP, ALDOB, CRYZ, ENHO, ACSF3, TMEM147, HSD17B4, PTPRH, ACBD5, ACVR1C, NAXE, ACAT2, RAB32, AGTR1, ERG28, KMO, ISG15, TDRD5, UQCRFS1, TMEM205, COX5A, FETUB, PENK, DAB1, NECTIN3, SERPINB8, TXNDC12, UQCRB, KLHDC10, INSIG1, GKN2, SRPRA, MVK, OSGIN1, A1CF, SLC27A2, TMLHE, SLC10A5, HINT2, RAB17, FAM20A, SDC2, SEPSECS, TAT, ENDOG, SMAP2, PSMD13, CNIH1, TTR, TIMM23, KCNK5, C1R, PHYHIPL, CPT2, ALDH6A1, APOM, MPST, CDH26, PDIA5, MSRB1, NDUFS8, EXOC3L4, CCL26, ALDH2, RANBP3L, C1orf50, SEBOX, MTTP, STEAP4, LYPD6B, HIKESHI, HSF5, DDO, SERPINF2, GATM, PLP1, RAMP1, ALDH5A1, MICOS13, SEC24A, HPD, TIMCC, ACAT1, DAD1, HORMAD2, GPX1, SEMA4G, NADSYN1, KIAA1191, XYLB, PROX1, CYP39A1, TM6SF2, SLC39A14, CREG1, BNIP3, COL19A1, A1BG, POMK, EHBP1, CYC1, KLB, NELFE, PPP1R3B, SLC1A4, DHDH, GLRX, SFXN1, CERS2, FOXRED1, PPIC, MRPL2, PSKH1, ATP5PD, ITIH4, LDAH, ACE2, PECR, BLVRB, GRPEL1, NUDCD2, CDO1, ACKR5, ADGRA3, ZPR1, C2, APOA2, KDELR2, C1D, RETREG1, PLBD2, CHCHD7, ST6GAL1, TFB1M, MASP1, PTS, PIK3C2G, FAM241B, FDX1, TM7SF2, DHCR7, CLUH, ETFRF1, ILRUN, GLP2R, THY1, SLC35A3, SLC2A2, VTN, HGFAC, ADSL, DDOST, CMBL, ACOT4, SLC16A2, CYP4V2, ELOVL6, FXYD1, SDHB, F10, IGSF5, SEC23A, SERPINA11, NR5A2, SGK2, DHRS3, ESR1, TOX3, NIPSNAP1, ACAD8, FAHD1, CYB5R3, RER1, HPRT1, LIAS, SLC33A2, GLS2, NIT1, TSPAN33, SERINC2, EMC7, LRPPRC, SRD5A1, SLC31A1, BMP10, TMPRSS6, ALG6, PSMB5, GBA3, PLAAT5, GPR156, SDF4, NLGN1, GFAP, C8A, G0S2, EEPD1, PDIA6, PEX11A, SSR4, TMEM98, PRXL2A, ZMPSTE24, SHF, SDHAF3, PAQR7, KCNK10, AS3MT, HSD3B7, SLC22A1, TXNL1, ABHD18, REEP4, GOLM2, PSMD14, FBP1, MCCC1, SERPINA3, HGD, NDUFB4, SLC6A11, UGDH, PCCB, SEC61G, CDIP1, GAMT, APOA4, NQO1, LBP, NR1I2, SLC25A47, NDUFS5, CHP1, INSC, HOGA1, NEK6, PLEKHG3, HYI, C1S, C8G, SAP18, METTL27, DECR1, HACD2, LECT2, HSD17B13, VCAM1, DGAT2, ATP7B, AVPI1, SCRN3, ACOX3, HAX1, OAF, PSMA4, PM20D1, RBBP9, HMGCS2, CREM, MMAA, TRPV6, PNMA3, SORD, LAP3, OXSM, ACKR4, LRRC8D, ANGPTL3, ZNF326, ERP29, HSPE1, ZPBP2, COPS6, SLC13A2, COMMD3, TMEM106B, CLCN2, ST3GAL1, NSDHL, SLC25A22, IDO2, SPP2, AIFM1, CMTM6, PDZK1, AGXT, HINT1, LMBRD1, CYP1A1, RIPPLY1, PSMA3, ANGPTL8, CD81, NDUFB11, CAPN3, GNMT, YIF1A, PRLR, APOC2, MAGEE2, ACAA2, TOMM6, AADACL3, CLDN2, CYP51A1, NDUFAB1, UNC93A, MARCHF5, IDUA, LRRC8B, CDH2, FBXO31, ALDH1L1, CHCHD2, FAH, COL18A1, NEDD8, SLC25A39, ALKBH7, PTDSS1, C1QBP, SUGCT, PDZK1IP1, SLC35F6, PPP1R3C, SLC22A7, GOT1, CYP8B1, RDH10, NUCB2, DEPDC4, LRRC40, TXNDC15, ATP5MC3, PAICS, SYCP3, RGN, NDUFA12, PCBD1, TM4SF4, GHR, GMCL1, KRCC1, COL9A2, KCNJ8, SLC35D1, OXTR, ACBD4, DMGDH, MMADHC, DPT, TMEM167A, CHPT1, DAAM2, PLPBP, CDHR5, PRDX3, APOBEC1, GNAT1, CA2, SDR16C5, SLC13A3, FASTKD3, ITIH1, ENPP7, STBD1, STT3A, SLC43A1, CD52, TIMM10, SETD4, VDAC1, TMEM208, FUOM, PON1, TMEM183A, PROS1, HPX, PROZ, NDUFA3, AHSG, SSB, RASSF3, PCYT2, GALK1, NSG1, NDUFS3, ITIH3, DCTPP1, CPN2, SMC6, TMEM45B, RELB, MASP2, MRPS30, SLC25A4, ALDH8A1, MAT1A, TIPRL, SNX3, HAPLN4, CSTF1, TIMM50, SIL1, ABCC6, IDH3B, SCLY, MTMR4, PIGP, LRFN4, HAO2, F11, FSHR, POSTN, IDH1, TMCO1, SLC1A1, CP, CYP26A1, CA3, WDR83OS, CYP27A1, UQCRC2, PKLR, LPGAT1, SERPIND1, GCDH, DNASE1L3, HSCB, MRPL13, SMPDL3A, TMEM237, MCEE, MPC2, EFNA1, IAH1, RERGL, C6, MIS12, FMO1, KLKB1, ERLIN1, TTC38, SLC25A21, PID1, NDRG2, GADD45G, UQCRC1, PSMC1, SAMM50, RGS5, GPLD1, DSC3, NIPSNAP3A, LMAN2, GBE1, SLC39A9, TMEM220, CDC123, NDUFV1, NFU1, CXCL9, PBLD, SERPINC1, TFR2, XKR5, CYP7B1, CCL25, SLC39A3, DNAJC12, PCCA, CHN2, C1QTNF1, PYGL
Column: 41598_2019_53102_MOESM10_ESM.xlsx-Lung-Horse_Human_orthology_o2o_Gene_name
Caption: Supplemental file S9

Genes (115): EGR1, COL19A1, TCIM, ANGPTL2, SCD, WIPF3, CDO1, PADI2, BMPER, ADAM33, SLIT3, ZIC4, CAPN6, ME2, KIF26B, IGFBP5, SLC16A10, MEIS1, FMO2, PLP2, ZSCAN20, SLC24A2, ITGA5, OSR1, ATF3, ASNS, SYT1, UMOD, PDE7A, DDO, ADAMTS9, EGF, ACADL, ZNF385A, CPXM1, TBX18, MYH1, SMOC2, PLEKHG4, PANX2, ATP8A1, LCORL, RGS2, NR4A2, CISH, ABI3BP, PLCE1, MICAL2, GSDMD, TMEM219, CYP2F1, PLCG2, MAP1A, NXPE3, UACA, TMT1A, ANKRD28, PPL, TMEM177, ASB14, USH2A, HTRA3, UNC13C, CA2, MT3, PDLIM7, PLXNC1, CNTN1, SOX9, CCN5, SELENBP1, CRY2, COL1A1, CHRNG, HTR2B, TMEM140, CNTFR, RTN4RL1, FAM13C, KCTD19, BTG2, PVALB, PITX1, PHYHIPL, KLHL30, LRFN4, COL18A1, ELL2, IQCN, BAX, DNAJC5B, ZIC1, ABCB9, FOS, ANKRD1, KCNN1, MFSD2A, DUSP1, FAM107A, BDH1, GABRR1, NCF4, FNDC5, TRARG1, MSTN, SLC34A1, ARSG, NR4A1, TOX2, ARRDC4, ALOX15B, NFATC2, GOLM2, PLIN1, NOS1
Column: 41598_2019_53102_MOESM10_ESM.xlsx-Rump-Gene_name
Caption: Supplemental file S9

Genes (114): GOLM2, PLCE1, USH2A, FNDC5, PANX2, FMO2, OSR1, TMEM177, ATP8A1, SLIT3, KCTD19, TBX18, MAP1A, CAPN6, EGR1, DDO, NR4A2, BTG2, ASNS, PITX1, CNTFR, SLC16A10, ABI3BP, UACA, ZIC1, SYT1, MFSD2A, BAX, BMPER, RTN4RL1, SCD, RGS2, NFATC2, ANKRD28, TMT1A, SLC34A1, TMEM140, HTRA3, ARSG, COL18A1, CNTN1, PVALB, GSDMD, CDO1, MEIS1, LRFN4, ABCB9, NOS1, CRY2, MICAL2, CCN5, PLCG2, TCIM, TOX2, NCF4, CISH, UMOD, SLC24A2, SELENBP1, DNAJC5B, DUSP1, PLXNC1, NR4A1, FOS, ADAM33, GABRR1, TMEM219, ZSCAN20, WIPF3, KLHL30, IGFBP5, ELL2, HTR2B, ARRDC4, SMOC2, FAM13C, ME2, NXPE3, IQCN, CA2, ANKRD1, TRARG1, PLEKHG4, PDE7A, FAM107A, EGF, KIF26B, ZNF385A, PDLIM7, ZIC4, BDH1, UNC13C, PLP2, ASB14, CYP2F1, PHYHIPL, KCNN1, ANGPTL2, ITGA5, CHRNG, CPXM1, LCORL, MT3, PPL, ADAMTS9, SOX9, COL1A1, PADI2, ATF3, MSTN, COL19A1, ACADL, ALOX15B, PLIN1
Column: 41598_2019_53102_MOESM10_ESM.xlsx-Rump-Human_gene_name
Caption: Supplemental file S9

Genes (192): MSS51, PYGO1, LMOD3, TECRL, RAB30, CCDC69, NEDD4, OPLAH, ENPP2, ERBB4, MYOZ2, S100A1, PRKCQ, SLC28A1, PTGER3, TPPP, CAB39L, LEPR, CGNL1, DLGAP1, SLC8A3, DENND2B, DGAT2, ZSCAN10, KCNJ2, SHISA4, LPL, PTPN3, PRRX1, UNC13C, ARHGAP24, WIPF3, DSC2, TYRP1, LMOD2, NTPCR, ACACB, KCTD15, SH3BP5, PRKG1, LNPK, GSTA1, XPO4, CFAP126, MCF2L2, MRPS6, MDGA2, TMT1A, SMPDL3A, DOK5, KCTD19, SLCO5A1, PVALB, ASB4, MYL2, ZIC1, MYBPH, GPAT3, SCD, PCDH9, PLBD1, SLC1A3, ACOT11, ENAH, PCARE, TP63, FAM53B, LMCD1, ANKRD34B, BLTP3A, ADAMTSL5, EPCIP, LIMK1, PMEPA1, SLC16A9, TPPP3, CALHM5, EPS8L2, RASL10B, PLN, LIMS1, SMTNL1, NT5C1A, SLC25A30, METTL21C, PLXNC1, PITX2, HSPB7, MFSD2A, SYNC, SLC7A8, B3GALT1, MMP11, MAP3K9, FSD1L, TNFRSF19, ADORA1, KLHL30, ZFHX4, UMOD, GPAM, VGLL2, MAFB, MAOA, ZNF385B, SLC35E4, ABCC8, ERBIN, SLC16A7, NPR3, CIMAP3, ZBED1, FHL1, NLN, TLL2, AGBL1, ELL2, MYLK4, CNTN1, BMPR1A, MAP7D1, FRMD3, OR4D11, PVR, CTXN3, MEOX1, MICAL2, ENDOD1, SETBP1, SORCS2, KLHL6, MYH13, SBK3, RFX3, DDO, AS3MT, FRAS1, BICD1, COMP, SLC39A8, SLC25A21, MYH7B, ZMYND8, PFN2, KLF11, MYOZ3, EMP2, SEMA3C, ANKRD2, ABCC1, BBOX1, LRIT3, RSPO3, TNNI1, PCBP4, FABP3, TENM3, OSGIN1, GBE1, SIK2, ZNF385A, MAST2, ADGRA3, MAPT, TENT5C, EYA1, MYH7, MAP3K7CL, ADCY2, ALPK2, SNAP91, MYLK3, KCNB1, PINK1, INPP5J, LCT, DKK2, XBP1, DSCC1, BICC1, AKAP6, CRY2, UACA, CA3, HDAC5, NEXN, LGALSL, CLIP4, MRI1, ZNF19, ATP2A2, SLMAP
Column: 41598_2019_53102_MOESM10_ESM.xlsx-Thigh-Gene_name
Caption: Supplemental file S9

Genes (191): OSGIN1, SIK2, ENPP2, LMCD1, ACOT11, RFX3, PTGER3, SLC7A8, LNPK, PTPN3, PLXNC1, ALPK2, NLN, MRPS6, RSPO3, LIMK1, SETBP1, GPAM, DSC2, SMTNL1, DGAT2, ENAH, NTPCR, LCT, EPS8L2, ADCY2, EMP2, SLC28A1, KCNJ2, ZIC1, FRAS1, FRMD3, LIMS1, LRIT3, ATP2A2, TNNI1, ADORA1, NT5C1A, BLTP3A, MAFB, PLN, KCNB1, LEPR, MAST2, FSD1L, ZFHX4, PCDH9, AS3MT, RASL10B, SLC16A7, TMT1A, CAB39L, MAP3K7CL, TPPP3, METTL21C, MICAL2, KCTD15, SLC25A21, AGBL1, DOK5, HSPB7, PFN2, MFSD2A, LMOD2, NPR3, SHISA4, DDO, SEMA3C, MYL2, ELL2, ABCC8, UNC13C, SORCS2, SLC1A3, SLCO5A1, HDAC5, ZNF385B, CGNL1, CCDC69, UACA, OR4D11, PYGO1, MYH6, ADAMTSL5, FHL1, SMPDL3A, MYOZ3, MRI1, GPAT3, TENM3, SLC35E4, INPP5J, CRY2, MEOX1, MYLK4, CFAP126, KLHL30, CNTN1, LMOD3, RAB30, CALHM5, PRRX1, ANKRD34B, GBE1, KLHL6, PRKG1, COMP, NEDD4, XBP1, ZNF19, MMP11, SBK3, MYOZ2, BICC1, TYRP1, PINK1, ADGRA3, TPPP, TENT5C, KCTD19, ACACB, SYNC, ZBED1, MCF2L2, DKK2, ASB4, TP63, SCD, SH3BP5, TNFRSF19, ERBIN, ZSCAN10, SLC25A30, CIMAP3, MSS51, MAPT, FABP3, MYLK3, EYA1, OPLAH, LGALSL, MAOA, DSCC1, PMEPA1, MYH7B, S100A1, PITX2, ARHGAP24, NEXN, WIPF3, EPCIP, LPL, KLF11, ENDOD1, BICD1, PLBD1, MYBPH, SLC16A9, PVR, MYH13, PCBP4, ERBB4, VGLL2, CTXN3, DLGAP1, SLMAP, TLL2, SLC8A3, BBOX1, CLIP4, SLC39A8, MAP3K9, BMPR1A, MDGA2, DENND2B, FAM53B, ZMYND8, PCARE, CA3, AKAP6, PRKCQ, SNAP91, TECRL, UMOD, MAP7D1, XPO4, ZNF385A, ABCC1, ANKRD2, PVALB, B3GALT1
Column: 41598_2019_53102_MOESM10_ESM.xlsx-Thigh-Human_gene_name
Caption: Supplemental file S9

Genes (864): CCDC88B, GRTP1, TTC21B, LRP1B, SHANK1, PRRC2A, FBXO43, NPAT, CIMAP2, PIGQ, LRP11, RASIP1, EMID1, PATL2, BBX, MYO18B, TMEM161A, ZAP70, HIP1R, SOX30, DIXDC1, TERF2, DNAJC13, WDR49, SLF2, AOAH, GALNT9, NT5DC4, CDPF1, SDR9C7, STIM2, DPP7, GJA3, GFRA4, SPTBN4, SLC26A9, SMARCB1, OR4C5, RPS6KL1, TNRC18, ANKDD1A, ANK2, DTNB, FOXP1, NEURL1, WSCD1, KRT26, PRXL2B, NPC1L1, CRB2, METTL21C, GNA14, ADCK2, EPAS1, SCAF11, CAPNS1, LRBA, ZSWIM9, TGM7, IPO11, HDAC5, ZC3H18, PRSS48, ECT2L, MRTFB, CD244, RNPS1, CYFIP1, NAB2, ERI2, CDK14, EPHB4, ZNF281, FBXL16, TMC7, PPFIA3, GZF1, TMEM214, DCDC2C, MRPL3, RBM10, TPCN2, SKOR1, HSD17B13, TNXB, WDR64, SPMIP8, SDCBP, PRDX4, TRPM5, TSPAN11, KIF18B, TMEM161B, FAM184B, DACT2, NSUN7, TBATA, BHLHA15, SMS, CIP2A, PRICKLE1, SDE2, MAP1A, KCNK17, MYO1G, ZNF532, IQCJ-SCHIP1, AHSG, WDR86, ADGRD2, PPP1R37, SPAG17, ZKSCAN4, MCF2L2, PAXIP1, MINDY2, CD207, PRDM13, NPHS1, RELL2, BRMS1L, OVGP1, DPPA4, ZNF831, DRC12, TMEM165, JPH1, FBXO10, ISM2, SLC30A5, DTX1, CCM2, UBXN4, CHMP5, SOX11, TJAP1, PLA2G2C, EDEM1, TBC1D32, TFPT, GIPR, THSD7A, GLDN, NXT2, FREM3, HOMER3, SLC6A16, UNG, CCDC61, NAT16, RNFT2, ALDH1B1, ITGB2, CORO2B, MEGF11, AK5, INHBC, TMEM219, SAMD4B, KRT16, GYG2, CACNA2D4, SOBP, OPLAH, CDIPT, ROCK2, PABPC4, CCDC15, PLXNC1, STS, TMEM120A, ZFYVE28, ZNF530, ABHD17C, IFI44, RSPH14, KCNK2, NAA60, KRAS, SLC1A6, GOLGB1, MDN1, ADHFE1, NES, ZNF516, CADM2, DDX54, AZIN2, RIOK2, KBTBD12, PC, CACNA1I, USP28, NOTCH1, STX3, TTC4, ANKRD17, LBH, HECW1, MYO7A, ITIH2, ENTPD2, VPS50, DNM1, SLC15A3, NIBAN2, ALMS1, TRPM6, DYSF, PAQR6, ATP8B3, SEZ6L2, LRP2BP, GLIPR1, IQGAP2, CCDC142, PTP4A1, ATP2B1, MYH1, TG, SH2D6, MATCAP1, AGXT, TNS4, RNF103, FAM135A, CNTN5, SNRNP27, SRRM1, HRH2, F2RL1, CDC42BPG, PGRMC2, KCNAB3, CLPTM1L, COPB2, SCRIB, FSCB, ZSCAN32, TESPA1, NMI, GMCL1, AFAP1L1, ANO9, RFNG, SALL4, ANO4, CRYBA2, SCN3A, HERC3, WAC, CREB3L2, SMOC1, CARS1, ZNF280D, C18orf63, AMZ2, ITFG1, MROH1, RAB44, EXD3, C16orf90, SEL1L2, LAMA3, SKA3, LMTK1, ZNF25, BECN1, CUBN, ZSCAN9, PAOX, ATMIN, CCDC63, RPS6KA4, TMEM132C, NEBL, ELMO3, BUB1, ZNF618, ZNF556, ZNF445, SRM, SAV1, SLC38A10, GLRX, CEP152, SF3A2, GRIK3, WASHC4, USO1, HSPG2, SLC50A1, GPBP1, MYG1, FLT4, LAMA1, RNF39, ADCY1, FSAF1, PRDX3, POLB, NCR1, CEP164, CBLC, TRIM68, CATSPER1, TSBP1, SETD6, ATP10D, BMERB1, MUC4, DNAJC6, PATJ, C1orf87, ANKMY1, PDGFRB, SMYD1, MCL1, GPR143, HOATZ, GLIS1, RADIL, GPC1, XKR5, GSTM4, DMTN, DNAH14, SOCS1, DDB1, DRC3, ANKK1, USP24, CREB3, CARNS1, CCL19, TAOK2, FABP2, NUP210, SLC22A10, PLEKHG5, MGMT, CPNE1, INSL5, TNNT2, CDHR5, HPN, ZNF555, PPP1R1A, TBL2, ZSCAN30, SLC7A6, CPSF7, FTCDNL1, KIF1A, ATP6V1B1, L2HGDH, THEM6, GORASP1, PANK1, MATN4, SRC, EIF3A, ADCY5, RNASE4, IAPP, CMAS, SLC5A5, MUC16, ABHD12B, MOGAT3, PLD3, TBC1D7, SLC20A1, TAP1, BAHCC1, DIAPH2, DYTN, C12orf56, AEBP1, ZNF76, CASTOR1, FAM13A, KCNQ1, DMWD, ZNF821, PPFIA4, CPNE2, SUN5, HSD17B11, NEIL1, ELN, DNMT3B, ADNP, TNKS, PXDNL, PAK4, SCAMP1, ZNF277, ENTPD8, PTH, ZNF653, NEK10, EME2, NPSR1, CACNA1H, ENDOV, KCNH4, SCAP, SMTN, PES1, TTC39B, OVOL2, CLEC4A, PEDS1, DGKZ, PTPRJ, SELENBP1, TTN, ASTL, ZNF285, CELF5, ODAD1, TRIM77, PTGES, TMEM132E, MAP9, PHKA1, ZNF396, CNIH3, AKAP12, TBX2, SP2, CCDC154, CECR2, SDCCAG8, NIBAN3, CPZ, CUL4A, GAP43, GFRAL, HPCA, TEX55, TMIGD1, RLIG1, SLC25A22, ARHGEF5, PTPN21, OSMR, SLC15A5, DAXX, CPD, NUP214, VMA12, ARNT, TIGD1, GPR35, COL7A1, ENO4, SOWAHA, MCOLN1, HHIPL1, TLK2, RUNX2, CHRNA10, MATK, PLEKHH1, NCAPG, NWD1, MAPKBP1, ZNF572, INAVA, ZNF234, KNDC1, SPTBN2, KCNQ3, WNT9A, ARHGEF37, KCNK6, PHLDB1, FLYWCH1, CSMD1, CATSPER2, ICA1, KDSR, GFRA1, ATP13A5, PPFIA2, CDRT4, NXPE2, TMEM52, NEDD1, OR5K4, HOXA10, AADACL2, CFTR, PLCL1, RASGRP2, CWF19L2, EHD1, C4orf17, XRN1, TMPRSS5, INTS1, EGF, RBM26, DKK4, KRT4, TBC1D2, RNF135, HGFAC, ALK, FN1, PRSS16, VPS36, ADCY7, SCN2A, KLHL27, BCL2L10, MYO5B, NOX1, PLAC1, COL5A3, CAMSAP3, PTOV1, CYP26C1, MYOF, DDX60L, PDE9A, MGAM2, DMBT1, DCHS2, BTNL2, ACOXL, STARD13, DOCK5, DGLUCY, SHD, NUDT9, SYNE3, FER1L6, MPP2, AK1, TCAF2, RABL6, ABCC9, SLC2A12, CRYGN, OTX1, HEMGN, DNAH7, ERO1A, ST6GAL2, ADAMTS16, AAGAB, USP29, NRAP, SCN7A, C1QTNF5, ERFE, PTPRM, HSPA12A, NBN, NFKBID, CAPN9, TSPOAP1, ANO7, NCR2, GOLT1A, TMEM184A, HMCN1, ITPRIP, WSCD2, PRKD3, KLK4, PIK3C2G, PCDH7, LHPP, ABAT, RNPEP, RAPGEF1, LIPE, MEI4, LRRC74A, RAD54L, ASAP3, FNDC3A, ABHD1, ENPP1, SLC7A13, SH3TC1, SLC4A1AP, EVC2, THEM5, FAM221A, MCUR1, CDC50B, PP2D1, MYO7B, FAM114A1, LRRC8E, FTSJ1, WNK4, WHR1, ZAN, ADAP1, PRKAG2, CRLF1, PTAR1, SH3RF3, OCRL, MYBBP1A, HNRNPK, RXFP3, CAPN7, PLA2G4B, KDR, RAB37, EYS, DYDC2, NOXO1, ASXL2, EIF4G1, BACE1, MAN2B2, TCERG1L, WDR93, LRRN4, SYNJ1, VBP1, RBAK, TMC3, VPS9D1, NTN1, SELL, NINL, ERGIC3, ARGFX, SPATA31E1, TANC1, MAZ, CNPPD1, PHLDB3, NOVA2, PTPRQ, PADI4, TBCE, CACNA1C, HHLA1, ARHGEF10, LRCH4, FRMD7, ADSS1, CHRNE, SYBU, MRPL13, ROBO4, SYT16, LONP1, CNTLN, ITPR2, TYK2, GPR150, RELCH, PTGR1, CRNN, GALNT17, PRKCB, PTCD3, MAP3K6, LRP5, WDR83OS, ANTKMT, CALHM6, FLNA, OAS3, HCST, CCDC159, RFX6, CRYZ, ZNF300, IL18RAP, SLC12A5, PPP1R10, GDF7, ZDHHC5, BHMT2, GRIN2A, RBM22, DYRK1B, ECHDC1, HYPK, APBA2, CCHCR1, FANCM, BAZ2B, DHRS7B, LAMB1, HIVEP3, DNAH3, SETD1B, HTRA3, SI, WNK2, TDG, SAXO5, CACNA2D2, HDAC2, DICER1, CACNA1G, AGMO, ATP6V1G1, SIRT5, MSLN, TACR2, ANAPC1, MTFR1, SHROOM2, VAV1, ESPN, C8A, TEKT4, PXMP4, IGF2BP3, ACTN4, DOCK6, ACOX2, ABCC6, GANC, MELTF, SGIP1, FAM3C, KDM2B, ITPR1, ASIC5, SH3BP1, CCT4, ANXA10, AVPR1B, AGBL1, SAMD3, TMEM87A, SCNN1A, LLGL2, NLRP1, PCDHB5, ST14, MIA3, ABCC12, LCK, CDH23, CDC42EP1, HSDL1, JCAD, TMEM210, STPG2, OR10W1, ATP1A3, TPRG1, SLC2A9, MAN1C1, CLIC3, FBRSL1, CDADC1, GHRL, CDKL2, WBP11, PHB2, TRIOBP, SYNE1, TTC21A, IPO9, CFAP46, LRRC75B, MEN1, SLC2A10, PGM3, MAP1S, EIF2AK2, ANKRD54, FAS, EIF3G, MGAT5B, COL18A1, IRF9, UBE2N, OGFR, SYT2, C2orf72, ELAVL1, ZNF112, BTNL9, LANCL1, CIAO1, MARK4, CRISP1, USP2, NUDT17, PAX7, CARMIL3, CERS2, POLI, ZFP37, MYH14, GABRA3, TTLL6, S100A10, ZG16, RET, CD1C, NEK5, PNPLA8, OR13C4, DRC1, TIMELESS, BRD3, MAGT1, LGALS4, IRAK3, CLINT1, MT-ND5, TRPC3, IL38, SULT1E1, PSAPL1, RTP4, SZT2, SAMD15, PTBP1, NTN5, NADK, SHCBP1, PUS10, TMEM232, SAMM50, CRHBP, NME6, TCIRG1, NUDT7, SWT1, TSR3, OBSCN, RYR1, ARHGEF10L, DAGLA, NBEA, CLIP2, SRSF9, ABCA13, EYA2, CEP85, SON, MROH8, TTC9, LIN7B, EXPH5, RIMS1, ZSCAN26, FBXO46, KATNB1, GMPS, NBEAL2, QRICH2, TRIM62, DLL1
Column: 41598_2019_53102_MOESM6_ESM.xlsx-All_Samples-EFF_GENE
Caption: Supplemental file S5

Genes (452): FBXL16, MARK4, CLPTM1L, ZNF653, NIBAN2, ANK2, BMERB1, ADCY5, LBH, KLK4, LRRN4, ACTN4, XRN1, HECW1, ATP8B3, PC, METTL21C, GTPBP1, CUBN, LIPE, CELF5, EPHB4, TTC39B, TDG, SMARCB1, GOLGB1, DNAH14, DNAJC13, CARNS1, CACNA1C, KDSR, CPNE1, FSCB, SI, NEURL1, FTSJ1, FAM114A1, MDN1, PTCD3, CSMD1, ERGIC3, DGLUCY, MRPL13, CDHR5, SP2, SLC2A9, PTPRM, AKAP12, CNTN5, CPZ, PHKA1, MATK, DYRK1B, CREB3, PNPLA8, MIA3, XKR5, C1orf87, RNPS1, RNF135, ZC3H18, CDADC1, NTN5, KIF18B, NUDT9, ECT2L, CCDC154, TMEM214, CHST8, SRRM1, HSDL1, GATB, MYBBP1A, TNS4, IQGAP2, WSCD2, FAM13A, ZSCAN30, FRMD7, KCNQ3, PPP1R37, ELN, MGMT, HRH2, NME6, CDPF1, MAGEB10, ANO9, TMEM132C, MYO7A, SLC2A10, CRNN, DNMT3B, VAV1, HOXA3, NOTCH1, SPAG1, TLK2, TSR3, FN1, TRPC3, CCHCR1, KLHL27, ANO4, CERS2, ABCC11, MCOLN1, ZNF831, CUL4A, SLC16A11, FAM135A, SYNJ1, TMEM52, WDR93, ITIH2, WHR1, MAN1C1, HSPG2, SCRIB, MEN1, SHD, MATCAP1, ZAP70, NWD1, OBSCN, ISM2, QRICH2, CAPNS1, OR5K4, HUWE1, MYLK2, SETD1B, SWT1, ANKK1, RXFP3, FLNA, SLC7A13, KDM2B, ZNF281, SRSF9, HPS1, POLB, DNAH3, CATSPER2, SLC2A12, MTFR1, ZSCAN26, SYT2, HERPUD1, LRCH4, EPAS1, SON, IPO9, FAS, RNF39, HOMER3, LONP1, USP28, RNF103, DPP7, SLC22A10, TIA1, RBM10, ACOX2, MYO15A, RAB44, SLC15A3, TFPT, TSPAN11, RBM22, ENPP1, IFI44, ADAMTS16, FOXP1, PTPN21, COL18A1, SLC4A1AP, L2HGDH, INTS1, GIPR, ZNF821, MAPK12, PDGFRB, NUP210, FER1L6, NPC1L1, GFRA4, OVGP1, MYO18B, SGIP1, TBCE, CNTLN, GZF1, FLII, SH3TC1, PRRC2A, GRIN2A, CDC42EP1, FBXO10, ZKSCAN4, CDC42BPG, CRLF1, CCDC63, GSTM4, MEGF11, CACNA2D2, ENTPD2, ADCY7, PDE9A, ADGRD2, MAP9, LRP5, SLC7A6, CCL19, FAM221A, RYR1, BRD3, C18orf63, ITPR1, CACNA2D4, PRSS16, GYG2, TMEM219, FBXO43, FAM184B, PATL2, CPNE2, PAOX, CEP152, TESPA1, HTRA3, SCNN1A, SOX11, RAP1GAP, SZT2, ARHGEF37, OTX1, TMEM210, BACE1, MELTF, SOWAHA, HDAC5, HHLA1, FLT4, C16orf90, SLC5A5, ABHD1, LAMB1, SOCS1, MUC5AC, ALOX15B, TMEM184A, PSAPL1, ITPR2, STPG2, ADGRG1, ABTB3, MEGF8, INHBC, USP24, ERI2, CIAO1, PRDX3, TBATA, NPAT, JAKMIP3, ZSWIM9, ATP6V1G1, MRPL3, NCR2, IPO11, COL7A1, UNG, EIF2B5, PLXNC1, NTN1, CAPN7, SAV1, TIGD1, SLC15A5, S100A10, PRKAG2, ALDH1B1, SELL, AOAH, TBC1D2, MCF2L2, MEI4, SYBU, MAP1A, PABPC4, DHRS7B, CST6, DAXX, ZG16, SAMD4B, CADM2, PRXL2B, CD207, DIAPH2, RIOK2, ZDHHC5, SLC25A22, NINL, MYO7B, SLC1A6, FBXL14, RNFT2, TTC21A, OCRL, PKP3, ASIC5, JCAD, CASTOR1, LRRC75B, RFX6, HOXA10, PGM3, ARHGEF10, CORO2B, CLIC3, HIP1R, UBE2N, ATP10D, EIF3G, AK5, TTC9, MYH8, TBC1D32, ABCC9, VPS50, ST6GAL2, HDAC2, C4orf17, CAMSAP3, ASAP3, RADIL, USP29, EDEM1, CYBC1, ABHD12B, SLC30A5, TTLL6, NOTCH2, NUP214, DTX1, KCNH4, GDF7, SOX30, TTC21B, MLLT6, PAXIP1, MINDY2, MYO1G, ENDOV, HSD17B13, RBAK, NLRP1, SBDS, DCHS2, PAX7, ANKRD54, EFL1, KIF1A, NAA60, STIM2, EIF4G1, PTAR1, POLI, VPS39, ABCA13, VPS9D1, FANCM, TAP1, GHRL, LRRC8E, ZNF112, FOXF1, DPPA4, KCNK2, SLF2, MGAT5B, DDX18, ADCY1, ZNF532, PGRMC2, RLIG1, DDX54, PRDX4, TANC1, ANKMY1, GPR62, CCDC142, NEBL, BAZ2B, RET, DDB1, ACAP1, SCN3A, TACR2, ANO7, SPAG17, MCUR1, HPCA, INAVA, PLA2G2C, USO1, ASTL, ITFG1, RAD54L, HHIPL1, PANK1, GLIS1, CLEC4A, ANXA10, ALMS1, THSD7A, TMEM120A, PLAC1, PAK4, PIK3C2G, CD72, LCK, ITGB2, WBP11, ZNF555, PRKD3, CHRNE, ARNT, NBN, EPHA10, AVPR1B, IRAK3, OR2S2, DKK4, TBKBP1, ZNF280D, TG, ATP2B1, ITGA2B, RELL2, CDC73, FBXO46, HNRNPD, NFKBID, CARS1, LLGL2, ADAMTS7, TRADD, ATP6V1B1, DYTN, NIBAN3
Column: 41598_2019_53102_MOESM6_ESM.xlsx-JH-Gene
Caption: Supplemental file S5

Genes (417): RBM26, EPHB4, ACTN4, RIOK2, PWP1, LTBP4, SPMIP8, ATP8B3, SOWAHA, CACNA1I, ATP6V1G1, ANO9, RNASE4, PAXIP1, PPFIA3, BBX, NTN1, ZSCAN30, KDR, ITIH2, CMAS, NFKBID, KCNK2, SLC7A6, TBATA, EIF3G, SOX11, ANKRD54, ZNF25, BRF2, ZNF821, CSMD1, SLC4A1AP, SLC15A3, RLIG1, PAOX, SHROOM2, CUBN, SLC5A5, ATP10D, S100A10, CTLA4, TAOK2, THSD7A, CD72, HGFAC, LRRC8E, SPAG1, AHSG, MCOLN1, HPCA, NPAT, PC, SKA2, ADCK2, C1QTNF5, COL18A1, AEBP1, ZG16, CPD, NOVA2, LRP2BP, GZF1, MPP2, GALNT17, FN1, ABCA13, NOTCH2, SRC, NUDT9, WBP11, GYG2, NIBAN2, ZNF516, GIPR, INTS1, SLC1A6, SLC2A10, FAM184B, DIAPH2, NEBL, SDCCAG8, SPAG17, CHST8, ANKK1, PLA2G2C, AVPR1B, CRTAC1, MGMT, VPS39, TBC1D32, MATK, ITGB2, GPR143, FBXO46, COL7A1, PLXDC1, MRPL3, HIP1R, ADCY7, ADSS1, PTCD3, PPP1R37, HUWE1, C4orf17, HCST, TNNT2, CRLF1, CDC73, MAP1A, PLD3, METTL21C, PTH, ALOX15B, FREM3, CCDC142, RELCH, ANXA10, HOMER3, ZNF572, HSDL1, ADGRG1, SLC30A5, DPP7, TANC1, TTC21B, CARS1, NCF1, UBE2N, HRH2, PATL2, HHLA1, BHLHA15, GDF7, TTC39B, CELF5, USP24, WSCD2, CUL4A, THRB, ANK2, TMEM214, NPC1L1, TTC9, ARGFX, FBN2, ELN, TG, CRYZ, TIGD1, MAPK12, PLAC1, OR2S2, PRDX4, NAA60, PNPLA8, CDHR5, ADCY1, CLIP2, FLII, PUS10, SRRM1, RAB44, PDGFRB, DNMT3B, CDKL2, HMCN2, ARHGEF37, QRICH2, MGAT5B, RNPEP, CACNA2D2, SI, CERS2, TACR2, ZFYVE28, PLXNC1, CNTN5, ITFG1, SH3TC1, ZSWIM9, C8A, NLRP1, SAV1, LRP5, MATN4, SAMD4B, NAE1, SMARCB1, ADCY5, PRKCB, DDX54, SLC25A22, RNF135, EIF3A, CPZ, HECW1, NUP214, MIA3, ISM2, SDR9C7, RIMS1, CARNS1, TBL2, CPNE2, LRRN4, CLASRP, CD207, IPO11, OTX1, SLC16A11, VPS50, PTPRM, NBN, TFPT, ATAD2, DAXX, SOX30, ATP2B1, RAD54L, TLK2, SULF2, CACNA2D4, MRPL13, ALX3, GRIN2A, ZKSCAN4, ZNF653, INTS4, TMEM132C, HOXA10, ANXA6, PAK4, CAMSAP3, SECISBP2L, CCDC61, ABHD1, TUBGCP3, UNG, IGF2BP3, ASIC5, RET, RBAK, ZC3H18, KCNQ3, CDC42EP1, FANCM, SLC7A13, MYO7A, KLRK1, ZAP70, AKAP12, FLNA, NTN5, RAP1GAP, TMEM120A, PTOV1, LLGL2, SCRIB, PRSS16, RYR1, ESYT3, SOCS1, ZNF555, CHRNE, CAPN7, RNPS1, DKK4, ZDHHC5, FBXO10, FBXL16, MUC5AC, AADACL2, MINDY2, ZNF112, CST6, JCAD, FLT4, SEZ6L2, MORC4, ALMS1, MCF2L2, MAGI1, SRSF9, IRAK3, CEP152, SLC2A9, VPS9D1, DNM1, NWD1, HDGFL1, RADIL, HDAC5, OGFR, INAVA, ITGA2B, CLIC3, IPO9, TNS4, KBTBD12, PRSS48, OAS3, FAM221A, VMA12, FTSJ1, ASAP3, DST, FRMD7, PRRC2A, DNAJC13, GOLT1A, ENDOV, NEIL1, STPG2, TRPC3, SP2, LONP1, GLIS1, CPNE1, MYH8, PGRMC2, EPHA10, TPCN2, SMS, BAZ2B, PTP4A1, LRCH4, MEGF11, CYFIP1, RAD23A, ENPP1, FAM3C, TMEM52, USP28, PRXL2B, PTPN21, PDE9A, OBSCN, KLK4, PRKAG2, ANKDD1A, OCRL, TPPP, RXFP3, CEP85, ASTL, OVGP1, MARK4, DNAH3, ARNT, MYO1E, CLEC4A, POLB, ZNF281, GOLGB1, LRRC75B, NPHS1, ELAVL1, BACE1, SLC12A5, MYO7B, MYO1G, FBXL14, TMEM219, DNAH14, RNFT2, MEN1, LBH, MELTF, LCK, FAS, MEI4, C18orf63, RBM10, C1QL1, TMEM245, SON, HDAC2, ZNF831, RFX6, ABTB3, CATSPER2, ADAMTS16, HYPK, IFI44, CRNN, HSPG2, GLTP, AZIN2, ITPR1, XRN1, UBQLN1, KCNH4, KIF18B, ST6GAL2, BRD3, NEURL1, RUNX2, TRADD, MDN1, WHR1, KIF1A, SLC2A12, MYO15A, EDEM1, SH2B2, SNRNP27, TTC21A, ACAP1, TBC1D2, MAN1C1, NCR1, MATCAP1, DAGLA, ZAN, NIBAN3, ANKMY1
Column: 41598_2019_53102_MOESM6_ESM.xlsx-TB-Gene
Caption: Supplemental file S5

Paper: PMC6853925 (part 2 of 8)
